Paper: PMC13770740
Source: Rummagene, which extracts columns of genes from supplementary tables. Genes are given as human symbols even where the study used another organism, and not in the table's order.

Column: v1.xml-Table_1-Genes
Genes (9): CYP17A1 STAR FSHR JUN CYP11A1 HSD3B1 PGR GAPDH LHCGR
